Paper: PMC10121854
Source: Rummagene, which extracts columns of genes from supplementary tables. Genes are given as human symbols even where the study used another organism, and not in the table's order.

Column: v1.xml-Table_1-Differentiation
Genes (8): IRS2, MAPK1, NLK, OSM, PTEN, SFRP1, SMAD7, TNFRSF11B
